Paper: PMC2760569
Source: Rummagene, which extracts columns of genes from supplementary tables. Genes are given as human symbols even where the study used another organism, and not in the table's order.

Column: 1756-0500-2-201.nxml--Chromosome_18_region_60-120_cM_total_237_genes_in_region_480_on_chromosome_18
Caption: interest were quickly and easily conducted, and a list of genes was generated (Table **1**)  Gene RECQuest results for key word searchHypertensionLIPGLMAN1MC4RMEX3CMRPS5P4NEDD4LSERPINB7SMAD2SOCS6
Genes (8): SMAD4, SERPINB2, MC4R, LIPG, SMAD2, SERPINB5, SERPINB3, DCC

Column: 1756-0500-2-201.nxml--Unnamed_2
Caption: interest were quickly and easily conducted, and a list of genes was generated (Table **1**)  Gene RECQuest results for key word searchHypertensionLIPGLMAN1MC4RMEX3CMRPS5P4NEDD4LSERPINB7SMAD2SOCS6
Genes (22): VPS4B, PIGN, MC4R, CYB5A, MALT1, KDSR, PIK3C3, NEDD4L, STARD6, SYT4, DCC, MBP, BCL2, CD226, ATP8B1, SMAD4, SERPINB2, SMAD2, ACAA2, ELP2, SLC39A6, LIPG

Column: 1756-0500-2-201.nxml--Unnamed_4
Caption: interest were quickly and easily conducted, and a list of genes was generated (Table **1**)  Gene RECQuest results for key word searchHypertensionLIPGLMAN1MC4RMEX3CMRPS5P4NEDD4LSERPINB7SMAD2SOCS6
Genes (8): MEX3C, NEDD4L, MC4R, SOCS6, SERPINB7, SMAD2, LMAN1, LIPG
